Paper: PMC8194494
Gene lists read by software from the paper's tables and supplementary files (Rummagene). Names were converted to human gene symbols, whatever the organism studied; row order is not kept.

Column: Table_1.DOC-0-Official_name
Caption: and were ignored in data analysis. Proteins screened for expression level are listed in **Supplementary Table 1**  Click here for additional data file
Genes (30): AKT1, BAD, BAX, BCL2, BRAF, CAMK2B, CASP3, CDK5, CDK5R1, CREB1, EIF4B, ELK1, GRIA2, GRIA3, GRIA4, GRIN1, GRIN2A, GRIN2B, GSK3B, JAK2, MAPK14, MAPK8, MTOR, NTRK1, PRKAA1, RPS6, RPS6KA3, RPS6KB1, RPTOR, STAT3
